Paper: PMC9481549 (part 4 of 8)
Source: Rummagene, which extracts columns of genes from supplementary tables. Genes are given as human symbols even where the study used another organism, and not in the table's order.

Column: 41598_2022_19958_MOESM4_ESM.xlsx-9_All_prot_Emb_vs_EV-1623_Elements_only_in_All_prot_Em
Caption: least 50% of the miRNAs in the UF are packed in uEVs (Supplementary data **S4**)  Supplementary Information 4
Genes (1537): A1BG, AAAS, AACS, AAMP, AARS1, AASDHPPT, AASS, ABAT, ABCB10, ABCE1, ABCF1, ABRAXAS2, ACAA1, ACAA2, ACACA, ACADM, ACADVL, ACAT1, ACAT2, ACBD3, ACLY, ACO2, ACOT13, ACOT7, ACP1, ACP6, ACSF2, ACSL3, ACSL6, ACSS1, ACSS2, ACSS3, ACTBL2, ACTL6A, ACTR1A, ACTR5, ADAMTS1, ADD1, ADIRF, ADPGK, ADSL, ADSS2, AFG3L2, AGA, AGFG1, AGK, AGPAT2, AGPS, AGRN, AHCYL2, AHSA1, AIF1L, AIFM1, AIMP1, AIMP2, AIP, AK2, AK3, AKAP13, AKR7A2, ALAD, ALDH16A1, ALDH18A1, ALDH2, ALDH3A2, ALDH6A1, ALDH7A1, ALDOC, ALYREF, AMDHD2, AMT, ANGPTL6, ANKMY2, ANP32A, ANP32B, ANP32E, AP1B1, AP1M2, AP2A1, AP2M1, AP3B1, AP3D1, AP3M2, APEH, APEX1, API5, APIP, APMAP, APOE, APOO, AQP5, ARCN1, ARFGAP2, ARFIP1, ARHGAP1, ARHGEF2, ARHGEF9, ARL1, ARL2, ARL6IP1, ARL6IP5, ARL8B, ARMC10, ARPC5, ARPC5L, ARSK, ASNS, ASPH, ASPSCR1, ASS1, ATAD1, ATG3, ATL2, ATL3, ATP12A, ATP1A2, ATP1B3, ATP2A2, ATP2B3, ATP5F1A, ATP5F1B, ATP5F1C, ATP5F1D, ATP5F1E, ATP5ME, ATP5MF, ATP5MG, ATP5MK, ATP5PB, ATP5PD, ATP5PO, ATP6V1B1, ATP6V1C1, ATP6V1E2, ATXN10, ATXN2L, AUP1, BABAM2, BAG6, BAX, BCAM, BCAP31, BCAS2, BCAT2, BCCIP, BCKDHA, BCKDHB, BCL2L13, BCOR, BDH2, BEST1, BIN1, BLMH, BOP1, BPHL, BPNT1, BPNT2, BRIP1, BSG, BTF3, BTF3L4, BUB3, BUD23, BYSL, BZW1, BZW2, C1QBP, C6, CA2, CA4, CA7, CACYBP, CAD, CALCOCO2, CALU, CANX, CAPG, CAPN2, CAPRIN1, CAPZA2, CARHSP1, CARM1, CARS1, CAVIN2, CBX3, CBX5, CCAR1, CCAR2, CCDC47, CCN3, CD36, CDC20, CDC23, CDC37, CDC73, CDK1, CDK5RAP3, CDO1, CELF2, CEP152, CEP164, CEP192, CFAP46, CGN, CHCHD3, CHD4, CHID1, CHIT1, CHORDC1, CHP1, CHST4, CISD1, CISD2, CKAP4, CKAP5, CLCN3, CLDN4, CLDN6, CLINT1, CLNS1A, CLPTM1, CLPX, CLUH, CNBP, CNDP1, CNOT9, CNPY2, COA3, COASY, COBLL1, COG3, COG7, COL12A1, COMMD3, COMTD1, COPB1, COPE, COPS2, COPS3, COPS4, COPS5, COPS6, COPS8, COPZ1, COX4I1, COX5A, COX5B, COX6B1, COX7A2, COX7A2L, COXFA4, CPOX, CPQ, CPSF6, CPVL, CRABP1, CREG1, CROCC, CRPPA, CRTAP, CRYL1, CRYZ, CS, CSAD, CSDE1, CSNK2A2, CST3, CSTF2, CTBP1, CTBS, CTH, CTNNA1, CTNNA2, CTNNB1, CTNND1, CTPS1, CTSB, CTSC, CTSD, CTSF, CTSL, CTSS, CTSZ, CUL3, CUL4B, CXADR, CYB5B, CYB5R3, CYC1, CYCS, CYP11A1, CYP17A1, CYP19A1, CYP51A1, DAB2, DAD1, DAP3, DARS1, DAZAP1, DBNL, DBT, DCAKD, DCPS, DCTN1, DCTN2, DCTN3, DCTN4, DCXR, DDB1, DDI2, DDOST, DDRGK1, DDX1, DDX17, DDX21, DDX27, DDX3X, DDX42, DDX5, DDX6, DECR1, DEGS1, DERA, DERL1, DFFA, DHCR24, DHCR7, DHDH, DHFR, DHODH, DHPS, DHRS11, DHRS7, DHX15, DHX29, DHX9, DIABLO, DKC1, DLAT, DLD, DLST, DNAAF5, DNAH9, DNAI4, DNAJA3, DNAJB1, DNAJB11, DNAJC11, DNAJC2, DNAJC3, DNAJC7, DNAJC8, DNAJC9, DNASE2, DNM1L, DNM2, DNPEP, DOHH, DPCD, DPH1, DPM1, DPM3, DPP3, DPP7, DPY30, DRG1, DSC2, DSG2, DSP, DTYMK, DYNLL2, DYNLRB1, EBP, ECH1, ECHDC1, ECHDC3, ECHS1, ECI2, ECM1, ECPAS, EDC4, EEF1B2, EEF1D, EEF1E1, EEF2K, EFTUD2, EIF1AX, EIF1B, EIF2A, EIF2B1, EIF2B2, EIF2B4, EIF2S1, EIF2S3, EIF3A, EIF3B, EIF3D, EIF3E, EIF3F, EIF3G, EIF3H, EIF3I, EIF3J, EIF3K, EIF3L, EIF3M, EIF4A1, EIF4A3, EIF4B, EIF4E, EIF4E2, EIF4G1, EIF4G2, EIF4H, EIF5, EIF5B, EIF6, ELAC2, ELAVL1, ELOB, EMC2, EMD, EML2, ENDOG, ENOSF1, EPB41, EPHX2, EPPK1, EPS15, EPS15L1, ERG28, ERGIC3, ERH, ERLIN1, ERMP1, ERO1A, ERP29, ESRP1, ESYT1, ESYT2, ETF1, ETFA, ETFB, ETHE1, EWSR1, EXOSC3, EXOSC4, F11R, F2, FABP3, FABP5, FADS1, FADS2, FAF2, FAH, FAM120A, FAM3C, FAM3D, FARSA, FARSB, FASTKD4, FAU, FBL, FBLN1, FBP1, FBXL6, FDFT1, FDX1, FDXR, FEN1, FH, FIS1, FKBP11, FKBP2, FKBP3, FKBP4, FKBP8, FLII, FLNC, FLVCR1, FMO1, FNBP1L, FNTA, FNTB, FPGT, FST, FSTL1, FTCD, FTL, FTSJ3, FUBP1, FUBP3, FUCA1, FUOM, FUS, FUT8, FXR1, G3BP1, G3BP2, GAA, GALC, GALE, GALK2, GALM, GALNS, GALNT1, GALT, GAPVD1, GARS1, GART, GATAD2B, GBA2, GBE1, GCA, GCDH, GCLM, GCN1, GDA, GEMIN5, GET3, GFM1, GFUS, GIGYF2, GLA, GLB1, GLB1L, GLRX, GLRX2, GLRX3, GLRX5, GLUD1, GLUL, GMDS, GMFB, GMPPA, GMPPB, GMPR, GMPS, GNE, GNL3L, GNPDA1, GNS, GOLGA2, GOLPH3L, GOLT1B, GORASP2, GOSR1, GOT1, GOT2, GPD2, GPHN, GPS1, GPX2, GPX3, GRHPR, GRPEL1, GRSF1, GSPT1, GSS, GSTA1, GSTA3, GSTZ1, GTF2B, GTPBP4, GUK1, GUSB, GYG1, H1-2, H1-3, H1-4, H1-5, H2AC12, H2AX, H2AZ2, H2BC6, H3C1, H3C11, HACL1, HADH, HADHA, HADHB, HAL, HARS1, HAT1, HDAC1, HDDC3, HDGF, HDHD2, HDLBP, HEATR1, HEBP1, HECTD4, HELB, HERPUD1, HEXA, HGS, HIBADH, HIBCH, HIF1AN, HIGD1A, HIGD2A, HK1, HK2, HM13, HMBS, HMGA1, HMGB1, HMGB2, HMGCL, HMGCS1, HMOX1, HNRNPA0, HNRNPA1, HNRNPA2B1, HNRNPA3, HNRNPAB, HNRNPC, HNRNPD, HNRNPDL, HNRNPF, HNRNPH3, HNRNPL, HNRNPM, HNRNPR, HNRNPUL2, HOOK2, HPDL, HRG, HS1BP3, HSD17B1, HSD17B10, HSD17B12, HSD17B14, HSD17B4, HSD17B7, HSD3B2, HSPA6, HSPA9, HSPBP1, HSPD1, HSPG2, HTATIP2, HUWE1, IAH1, IARS1, IARS2, IDE, IDH2, IDH3A, IDH3B, IDH3G, IDI1, IDS, IDUA, IER3IP1, IGF2BP1, IGF2BP3, IGF2R, IGFBP2, IGFBP7, IL17F, ILF2, ILF3, IMMT, IMP3, IMPA1, IMPDH2, IPO11, IPO4, IPO5, IPO7, IPO9, IRF3, ISOC2, ISYNA1, ITGA6, ITGB1, ITPA, ITPRID2, IVNS1ABP, JMJD6, KARS1, KCTD17, KDM4C, KHDRBS1, KHSRP, KIAA2013, KIF13B, KIF20A, KIF5C, KPNA1, KPNA2, KPNA3, KPNA6, KRT1, KRT13, KRT15, KRT18, KRT33B, KRT34, KRT4, KRT6B, KRT7, KRT73, KRT81, KTN1, KYAT1, KYAT3, LACTB2, LAMA5, LAMB1, LAMB2, LAMC1, LAMTOR1, LAMTOR2, LAMTOR4, LARP1, LARP4, LARP7, LARS1, LBR, LCN15, LETM2, LGALS1, LGMN, LIMA1, LIN28A, LIPH, LMAN1, LMNA, LMNB1, LMNB2, LONP1, LPCAT1, LPCAT3, LRBA, LRP2, LRPAP1, LRPPRC, LRRC40, LRRC47, LRRC59, LRRK1, LSM12, LSM2, LSM3, LSM5, LSM8, LSS, LTF, LUC7L, LUC7L3, LY9, LYPLA1, MACF1, MACROH2A1, MAGED2, MAGI3, MALT1, MAMDC4, MAML2, MANF, MAP2K1, MAP4, MAPK12, MAPK14, MAPK15, MAPK3, MAPKAPK2, MAPRE1, MARS1, MAT2A, MAT2B, MATR3, MAVS, MCCC1, MCCC2, MCM2, MCM3, MCM4, MCM5, MCM6, MCM7, MCMBP, MCU, MDGA2, MDH2, ME1, MESD, METAP2, METRNL, MGST1, MGST3, MICOS13, MINAR2, MIOX, MIPEP, MIX23, MLEC, MMS19, MMUT, MOGS, MPC2, MPI, MPP1, MPST, MRI1, MRPL11, MRPL13, MRPL14, MRPL15, MRPL17, MRPL19, MRPL2, MRPL23, MRPL3, MRPL30, MRPL37, MRPL38, MRPL39, MRPL43, MRPL46, MRPS14, MRPS15, MRPS18A, MRPS22, MRPS23, MRPS25, MRPS26, MRPS27, MRPS33, MRPS34, MRPS35, MRPS7, MSH2, MSH6, MT-ATP6, MT-ATP8, MT-CO2, MTA2, MTCH2, MTDH, MTHFD2, MTO1, MTPN, MTREX, MTX1, MTX2, MVD, MVK, MYBBP1A, MYDGF, MYLK, MYOC, MZB1, NAA10, NAA15, NAA25, NAA50, NACA, NAE1, NAGA, NAGLU, NAMPT, NAP1L4, NAPRT, NARS1, NARS2, NASP, NAXD, NCAPG, NCLN, NCSTN, NDFIP1, NDRG1, NDRG2, NDUFA10, NDUFA12, NDUFA13, NDUFA5, NDUFA6, NDUFA7, NDUFA8, NDUFA9, NDUFAB1, NDUFB1, NDUFB10, NDUFB11, NDUFB4, NDUFB5, NDUFB6, NDUFB7, NDUFB9, NDUFS1, NDUFS2, NDUFS3, NDUFS6, NDUFS7, NDUFS8, NDUFV1, NDUFV2, NEDD4L, NEDD8, NELFB, NEU2, NFS1, NGDN, NHLRC3, NID1, NID2, NIFK, NISCH, NLN, NMT1, NNT, NOLC1, NONO, NOP2, NOP56, NOP58, NOS2, NPC2, NPEPPS, NPLOC4, NPM1, NPM3, NRBP1, NSDHL, NSFL1C, NSUN2, NSUN5, NT5C2, NT5DC1, NT5DC3, NUCB2, NUCKS1, NUCLEOLIN, NUDC, NUDCD2, NUDT1, NUDT18, NUDT21, NUDT5, NUDT9, NUMA1, NUP107, NUP205, NUP35, NUP43, NUP85, NUP93, NXN, OAT, OCIAD1, OCIAD2, OCLN, OGDH, OGT, OLA1, OPA1, OSBP, OSBPL2, OSGEP, OSTC, OTUD6B, OXA1L, OXCT1, P4HA1, P4HA2, PABPC1, PABPC1L, PABPC4, PABPN1, PAIP1, PAK1, PALLD, PAM16, PANK3, PAPSS2, PAQR8, PARP1, PATL1, PBDC1, PC, PCCB, PCK2, PCNA, PCYOX1, PCYT2, PDCD5, PDCL3, PDE12, PDE4DIP, PDGFRB, PDHA1, PDHB, PDHX, PDIA4, PDIA5, PDIA6, PDLIM5, PDS5A, PDXDC1, PELP1, PEPD, PES1, PEX11G, PEX14, PFAS, PFDN1, PFDN2, PGM3, PGP, PHB1, PHB2, PIN4, PIP4K2C, PIR, PITPNA, PITPNB, PITRM1, PKP2, PLA2G7, PLAA, PLBD2, PLD3, PLEC, PLET1, PLIN3, PLPBP, PMPCA, PMPCB, POLD2, POLDIP2, POLR2A, POLR2C, POLR2E, POR, PPA2, PPAT, PPIF, PPM1B, PPM1G, PPOX, PPP1CC, PPP1R7, PPP2R1B, PPP2R5D, PPP4C, PPP4R3A, PPP6C, PPP6R3, PPT1, PRCP, PRDX3, PREP, PRKCA, PRKCSH, PRMT1, PRMT5, PRPF19, PRPF6, PRPF8, PRPS1, PRPS2, PRPSAP1, PRPSAP2, PRRC1, PRUNE1, PSAT1, PSMA1, PSMA3, PSMB2, PSMB4, PSMB5, PSMB6, PSMC6, PSMD1, PSMD11, PSMD12, PSMD13, PSMD14, PSMD3, PSMD4, PSMD5, PSMD6, PSMD7, PSMD8, PSMD9, PSME3, PSMG1, PSMG3, PSPC1, PTBP1, PTBP3, PTGES, PTGES2, PTGFRN, PTGS2, PTP4A2, PTRH2, PTRHD1, PTS, PUDP, PUF60, PUM3, PUS1, PUS7, PYGB, QARS1, QDPR, QRSL1, RAB19, RAB1B, RAB4A, RABAC1, RABGGTA, RABL6, RAD23A, RANBP1, RANBP2, RANGAP1, RAP1GDS1, RBBP4, RBBP7, RBM3, RBM39, RBM4, RBM47, RBM8A, RBMX, RCC1, RCC2, RCL1, RDH11, RDH12, REEP5, REEP6, RER1, REXO2, RFC4, RGN, RHEB, RMDN3, RNASET2, RNF114, RNH1, RPA1, RPF2, RPL12, RPL13, RPL13A, RPL22, RPL22L1, RPL24, RPL28, RPL29, RPL31, RPL34, RPL35A, RPL36, RPL36A, RPL36AL, RPL38, RPL39, RPL5, RPL9, RPLP2, RPN1, RPN2, RPS10, RPS12, RPS14, RPS15, RPS15A, RPS17, RPS19, RPS20, RPS21, RPS23, RPS24, RPS27, RPS28, RPS29, RPSA, RRBP1, RRM1, RRM2, RRP12, RRS1, RSL1D1, RSU1, RTCB, RTN3, RTRAF, SAE1, SAFB, SAMM50, SAR1A, SAR1B, SARNP, SARS1, SARS2, SBDS, SCAMP3, SCARB2, SCD, SCFD1, SCO1, SCO2, SCP2, SCYL1, SDCCAG8, SDHA, SDHB, SEC11C, SEC13, SEC22B, SEC23B, SEC24A, SEC24C, SEC24D, SEC31A, SEC61A1, SEC61B, SEC62, SEC63, SELENOI, SEMA3B, SEPHS1, SEPTIN11, SEPTIN8, SERBP1, SERPINA3, SERPINE1, SERPINF2, SERPINH1, SET, SF1, SF3A1, SF3A2, SF3A3, SF3B1, SF3B2, SF3B3, SF3B4, SFN, SFPQ, SGPP1, SGSH, SGTA, SH3BGRL3, SH3GL2, SHMT2, SHTN1, SKIC8, SLC12A7, SLC17A5, SLC22A11, SLC25A11, SLC25A13, SLC25A24, SLC25A3, SLC25A4, SLC25A5, SLC25A6, SLC29A1, SLC35A1, SLC39A11, SLC3A2, SLC7A8, SLCO4C1, SLIRP, SMC1A, SMC4, SNAP91, SND1, SNRNP200, SNRNP70, SNRPA, SNRPA1, SNRPB, SNRPD1, SNRPD2, SNRPD3, SNRPE, SNU13, SNW1, SNX1, SNX12, SNX3, SNX4, SNX8, SOAT1, SOD2, SON, SORD, SPAG7, SPARC, SPCS2, SPCS3, SPINT1, SPOCK2, SPON1, SPP1, SPRYD7, SPTBN2, SPTLC1, SPTLC2, SQSTM1, SRM, SRP14, SRP54, SRP68, SRP72, SRP9, SRPRB, SRRM1, SRRM2, SRRT, SRSF1, SRSF10, SRSF11, SRSF2, SRSF5, SRSF6, SRSF7, SRSF9, SSB, SSR1, SSR3, SSR4, SSRP1, STARD10, STIP1, STMN1, STMN2, STOML2, STRAP, STT3A, STUB1, SUB1, SUCLA2, SUCLG1, SUCLG2, SUGT1, SUMO2, SUOX, SUPT16H, SUPV3L1, SURF4, SUSD2, SWAP70, SYNCRIP, TACC1, TACC3, TALDO1, TARDBP, TAX1BP1, TAX1BP3, TBATA, TBC1D13, TBC1D15, TBCA, TBCB, TCAF2, TCEA1, TEX10, TF, TFAP2A, TFAP2D, TFG, TFRC, TGM3, THOC2, THRAP3, THUMPD1, TIA1, TIAL1, TIMCC, TIMM13, TIMM23, TIMM44, TIMM50, TIMM8A, TIMP4, TINAGL1, TIPRL, TJP2, TJP3, TLN1, TM7SF2, TM9SF2, TM9SF3, TM9SF4, TMCO1, TMED10, TMED3, TMED4, TMED7, TMED9, TMEM109, TMEM165, TMEM214, TMEM33, TMEM50A, TMOD3, TMPO, TMX1, TMX2, TNPO1, TNPO3, TNS3, TOMM22, TOMM40, TOMM70, TOP1, TOP2A, TPD52L1, TPP2, TPR, TPT1, TRA2B, TRAP1, TRAPPC3, TRIM16, TRIM28, TRIP13, TRMT112, TRMT61A, TRNT1, TSFM, TSLIG3A, TSN, TSNAX, TSR1, TSTD3P, TTC31, TTLL12, TTR, TUBA4A, TUBB2A, TUBB6, TUFM, TXNDC5, TXNDC9, TXNL1, TXNRD1, TXNRD2, TYMS, U2AF1, U2AF2, U2SURP, UAP1L1, UBA2, UBA3, UBAP2, UBAP2L, UBE2C, UBE2D3, UBE2G1, UBE2I, UBE2K, UBE2L3, UBE2M, UBE2T, UBE2V1, UBE4A, UBQLN1, UBR4, UBXN7, UCHL1, UCHL5, UFD1, UFL1, UGDH, UGGT1, UHMK1, UHRF1, UMPS, UNC45A, UPB1, UPF1, UPP1, UQCRB, UQCRC1, UQCRC2, UROC1, UROD, USO1, USP10, USP14, USP15, USP39, USP47, USP5, USP7, USP9X, UTP18, VAMP3, VAPA, VAPB, VARS1, VBP1, VDAC1, VDAC2, VDAC3, VIM, VKORC1L1, VMA12, VPS26A, VPS29, VPS36, VPS37A, WDR12, WDR13, WDR5, WDR7, WDR77, XPO7, XRCC1, XYLB, YARS1, YARS2, YBX1, YIF1B, YME1L1, YTHDF3, ZBED8L, ZC3H14, ZC3H15, ZC3HC1, ZFR, ZNF326, ZP3, ZPR1, ZW10

Column: 41598_2022_19958_MOESM4_ESM.xlsx-10_Comp_DA_prot-codRNA_vs_prot-Eca_Gene_symbol; 41598_2022_19958_MOESM1_ESM.xlsx-8_DA_coding_RNAs-Eca_Gene_symbol
Caption: least 50% of the miRNAs in the UF are packed in uEVs (Supplementary data **S4**)  Supplementary Information 4
Genes (463): ABCC1, ABHD14A, ABHD17C, ABO, ACADM, ACKR4, ACSL4, ADAM15, ADAMTS1, ADAMTS14, ADAMTSL1, ADAMTSL5, ADARB1, ADCY9, ADSS1, AGPAT5, AHNAK2, AKNA, ALDH1L1, ALDH3B1, ALDOB, AMN, AMPD3, ANGPTL2, ANKRD28, ANKRD33B, ANO7, ANXA3, AOPEP, AOX1, AP2A1, APOA1, APOBR, AQP1, ARHGAP27, ARHGAP30, ARHGAP39, ARHGAP4, ARHGAP45, ARL4C, ARL5A, ARNT2, ASCC2, ASL, ATL2, ATP10B, ATP13A3, ATP1B1, ATP6V0A4, BBOX1, BCL2L11, BNIP3, BRIP1, BTBD3, C1QA, C1QB, C1QC, C2CD2L, CADM4, CASK, CASP2, CAV1, CAV2, CCDC13, CCDC17, CCDC40, CCL28, CCN2, CD200, CD4, CD55, CD74, CD96, CDC25B, CDCA4, CDCA7, CDH23, CDK19, CDON, CEBPD, CERK, CES3, CFAP157, CFAP45, CFAP46, CFAP65, CHD5, CHGA, CHIT1, CHST15, CIC, CIITA, CITED1, CKS1B, CLCF1, CLPB, CNOT2, COL4A1, COL4A2, CORO1A, CREG2, CSF1, CSF1R, CTH, CTNS, CTSW, CTSZ, CXCL8, CXCR4, CYP26A1, CYTH4, DACT1, DARS1, DCHS1, DCLK1, DDX52, DEFB1, DENND1A, DEPP1, DLG5, DLL4, DNAAF1, DNAH1, DOCK8, DPYSL5, DRC7, DUOX1, DUSP4, DUSP6, DUSP9, EFNA5, EGF, EGLN3, EIF1B, ELOVL2, ELOVL6, ELOVL7, ENDOD1, ENG, ENGASE, ENTREP1, EPHA7, EPHB4, EPHB6, ETV5, F5, FADS1, FADS2, FAM107A, FAM13A, FAM167A, FAM229A, FAM3C, FAM53B, FAM78A, FANCM, FAP, FBLN1, FBXL16, FBXO32, FCAMR, FERMT3, FGF12, FGF7, FGF9, FHAD1, FHL1, FIGNL1, FNDC3B, FOSL2, FRAS1, FREM1, FSCN1, FURIN, FXYD4, FXYD5, GABRP, GADD45A, GAK, GALNS, GALNT11, GALNT4, GAS2L2, GGT7, GJB3, GJB4, GLCCI1, GM2A, GMNN, GNAO1, GPAT3, GPR153, GPR35, GPR68, GPRIN3, GPX7, GRK5, GRN, GRXCR2, GSTK1, GYS1, H4C1, H6PD, HCAR2, HERC6, HES1, HIVEP3, HMGB3, HOPX, HPGD, HRCT1, HSD11B2, HYAL4, ID2, IFI6, IFT140, IGFBP1, IL2RB, IL4R, INPP5D, INPPL1, INSIG2, ITGA2B, ITGB5, ITPR1, KANK1, KATNIP, KCNMA1, KCNN2, KCTD1, KIF21B, KIF24, KLHL13, KLHL14, KLHL15, KRT35, KRT78, LAMB1, LCN15, LHFPL2, LIF, LRG1, LRP1, LRP8, LRRC31, LRRC71, LSP1, LY6G6C, MAGEE2, MAN2B1, MAP1A, MAP3K21, MAPK13, MAPKAPK3, MARCHF5, MAST2, MAST3, MATN2, MB21D2, MBP, MCTP2, MDK, MEX3A, MGST1, MMD, MME, MPC1, MROH1, MSX2, MUC5B, MX2, MYO1F, MYO1G, MYO3B, NAAA, NAV1, NAV2, NEDD1, NEDD9, NEURL1B, NFIL3, NLRC3, NME1, NOS3, NR2F2, NR4A1, NR4A2, NR4A3, NREP, NRM, NSG1, NT5C1A, NUP210, OAS1, OAS3, OGDHL, OLFM4, OS9, OTOA, PAQR5, PAX2, PC, PDE3A, PDE5A, PDGFC, PDIA5, PDZD2, PECR, PER1, PEX11A, PFKP, PHGDH, PHLDB2, PHYHIPL, PI3, PLCB2, PLCE1, PLCH2, PLIN2, PLK3, PLPP1, PLPPR2, PML, PODN, POR, PPARGC1A, PPP1R16B, PPP1R18, PREX1, PREX2, PRKCD, PROK2, PSCA, PSTPIP1, PTGR1, PTGS2, PTK2B, PTPRD, PTPRU, PVALB, RAB11FIP5, RAB27A, RAB3B, RAI14, RASAL3, RASGRF2, RASSF2, RBBP7, RBP4, RCC1, RCN2, RFLNB, RFX2, RGS2, RGS9BP, RMI1, RND1, ROGDI, RSPH3, RTN4RL1, RUNX3, RYR3, S100G, SAMHD1, SAXO2, SAXO4, SCNN1A, SEMA3C, SEMA4A, SEMA4B, SHANK2, SHC3, SHF, SHISA2, SIDT1, SIPA1, SLC22A3, SLC24A4, SLC29A1, SLC29A4, SLC2A1, SLC36A2, SLC38A1, SLC40A1, SLC41A1, SLC43A2, SLC46A2, SLC5A6, SLC9A4, SLCO2B1, SLCO4A1, SLIT3, SMAP2, SMARCA1, SMPD1, SMPD3, SOCS2, SOCS3, SOX4, SPARC, SPRY2, SRD5A1, ST3GAL4, STEAP3, STK10, STMN1, SULF2, SUMF1, SWAP70, SYNGAP1, SYNJ2, TAP1, TFCP2L1, TFPI2, THOC7, TIMM9, TIMP1, TIMP3, TLE2, TLL1, TLN1, TM7SF3, TMBIM1, TMCO4, TMEM213, TMEM229A, TMEM229B, TMEM86A, TMPRSS6, TMSB10, TNFRSF11A, TNFRSF12A, TNFRSF1B, TNIP1, TNS1, TRAF3, TRPV3, TSPAN11, TSPAN13, TTC34, TUBB, TYK2, VASH1, VCAN, VLDLR, VSIR, WDFY4, WFS1, WIPF3, WIPI1, WNT5A, WNT7B, WWTR1, XIRP1, XPOT, ZBTB10, ZC3H12D, ZNF146, ZNF185, ZNF286A, ZNF697, ZNF711, ZNF750

Column: 41598_2022_19958_MOESM4_ESM.xlsx-10_Comp_DA_prot-codRNA_vs_prot-Eca_Gene_symbol_1; 41598_2022_19958_MOESM3_ESM.xlsx-3_DA_proteins-Eca_Gene_symbol
Caption: least 50% of the miRNAs in the UF are packed in uEVs (Supplementary data **S4**)  Supplementary Information 4
Genes (49): ADGRG2, ALB, ALPL, AQP1, ATP13A3, ATP6V1C2, ATP6V1D, CD200, CD55, CPN1, CPNE2, DBI, DCHS1, DIPK2A, EIF4A2, ENPP2, EPRS1, FREM1, GALNT4, GM2A, GRK5, HNRNPH1, IQGAP2, LY6G6C, MAN2A1, MME, OSTF1, P4HB, PDCD6, PLPP1, PODN, PPP1R16B, PRSS23, PSCA, PTPN14, RBP4, SCNN1G, SERPINA6, SERPING1, SLC15A1, SLC2A1, SLC36A2, SORL1, SPTBN1, TIMP1, TRAF7, TRPV6, TSPAN14, VCAN

Column: 41598_2022_19958_MOESM4_ESM.xlsx-10_Comp_DA_prot-codRNA_vs_prot-20_Common_elements_in_mRNA_DA_prot_DA
Caption: least 50% of the miRNAs in the UF are packed in uEVs (Supplementary data **S4**)  Supplementary Information 4
Genes (20): AQP1, ATP13A3, CD200, CD55, DCHS1, FREM1, GALNT4, GM2A, GRK5, LY6G6C, MME, PLPP1, PODN, PPP1R16B, PSCA, RBP4, SLC2A1, SLC36A2, TIMP1, VCAN

Column: 41598_2022_19958_MOESM4_ESM.xlsx-10_Comp_DA_prot-codRNA_vs_prot-504_Elements_only_in_mRNA_DA
Caption: least 50% of the miRNAs in the UF are packed in uEVs (Supplementary data **S4**)  Supplementary Information 4
Genes (443): ABCC1, ABHD14A, ABHD17C, ABO, ACADM, ACKR4, ACSL4, ADAM15, ADAMTS1, ADAMTS14, ADAMTSL1, ADAMTSL5, ADARB1, ADCY9, ADSS1, AGPAT5, AHNAK2, AKNA, ALDH1L1, ALDH3B1, ALDOB, AMN, AMPD3, ANGPTL2, ANKRD28, ANKRD33B, ANO7, ANXA3, AOPEP, AOX1, AP2A1, APOA1, APOBR, ARHGAP27, ARHGAP30, ARHGAP39, ARHGAP4, ARHGAP45, ARL4C, ARL5A, ARNT2, ASCC2, ASL, ATL2, ATP10B, ATP1B1, ATP6V0A4, BBOX1, BCL2L11, BNIP3, BRIP1, BTBD3, C1QA, C1QB, C1QC, C2CD2L, CADM4, CASK, CASP2, CAV1, CAV2, CCDC13, CCDC17, CCDC40, CCL28, CCN2, CD4, CD74, CD96, CDC25B, CDCA4, CDCA7, CDH23, CDK19, CDON, CEBPD, CERK, CES3, CFAP157, CFAP45, CFAP46, CFAP65, CHD5, CHGA, CHIT1, CHST15, CIC, CIITA, CITED1, CKS1B, CLCF1, CLPB, CNOT2, COL4A1, COL4A2, CORO1A, CREG2, CSF1, CSF1R, CTH, CTNS, CTSW, CTSZ, CXCL8, CXCR4, CYP26A1, CYTH4, DACT1, DARS1, DCLK1, DDX52, DEFB1, DENND1A, DEPP1, DLG5, DLL4, DNAAF1, DNAH1, DOCK8, DPYSL5, DRC7, DUOX1, DUSP4, DUSP6, DUSP9, EFNA5, EGF, EGLN3, EIF1B, ELOVL2, ELOVL6, ELOVL7, ENDOD1, ENG, ENGASE, ENTREP1, EPHA7, EPHB4, EPHB6, ETV5, F5, FADS1, FADS2, FAM107A, FAM13A, FAM167A, FAM229A, FAM3C, FAM53B, FAM78A, FANCM, FAP, FBLN1, FBXL16, FBXO32, FCAMR, FERMT3, FGF12, FGF7, FGF9, FHAD1, FHL1, FIGNL1, FNDC3B, FOSL2, FRAS1, FSCN1, FURIN, FXYD4, FXYD5, GABRP, GADD45A, GAK, GALNS, GALNT11, GAS2L2, GGT7, GJB3, GJB4, GLCCI1, GMNN, GNAO1, GPAT3, GPR153, GPR35, GPR68, GPRIN3, GPX7, GRN, GRXCR2, GSTK1, GYS1, H4C1, H6PD, HCAR2, HERC6, HES1, HIVEP3, HMGB3, HOPX, HPGD, HRCT1, HSD11B2, HYAL4, ID2, IFI6, IFT140, IGFBP1, IL2RB, IL4R, INPP5D, INPPL1, INSIG2, ITGA2B, ITGB5, ITPR1, KANK1, KATNIP, KCNMA1, KCNN2, KCTD1, KIF21B, KIF24, KLHL13, KLHL14, KLHL15, KRT35, KRT78, LAMB1, LCN15, LHFPL2, LIF, LRG1, LRP1, LRP8, LRRC31, LRRC71, LSP1, MAGEE2, MAN2B1, MAP1A, MAP3K21, MAPK13, MAPKAPK3, MARCHF5, MAST2, MAST3, MATN2, MB21D2, MBP, MCTP2, MDK, MEX3A, MGST1, MMD, MPC1, MROH1, MSX2, MUC5B, MX2, MYO1F, MYO1G, MYO3B, NAAA, NAV1, NAV2, NEDD1, NEDD9, NEURL1B, NFIL3, NLRC3, NME1, NOS3, NR2F2, NR4A1, NR4A2, NR4A3, NREP, NRM, NSG1, NT5C1A, NUP210, OAS1, OAS3, OGDHL, OLFM4, OS9, OTOA, PAQR5, PAX2, PC, PDE3A, PDE5A, PDGFC, PDIA5, PDZD2, PECR, PER1, PEX11A, PFKP, PHGDH, PHLDB2, PHYHIPL, PI3, PLCB2, PLCE1, PLCH2, PLIN2, PLK3, PLPPR2, PML, POR, PPARGC1A, PPP1R18, PREX1, PREX2, PRKCD, PROK2, PSTPIP1, PTGR1, PTGS2, PTK2B, PTPRD, PTPRU, PVALB, RAB11FIP5, RAB27A, RAB3B, RAI14, RASAL3, RASGRF2, RASSF2, RBBP7, RCC1, RCN2, RFLNB, RFX2, RGS2, RGS9BP, RMI1, RND1, ROGDI, RSPH3, RTN4RL1, RUNX3, RYR3, S100G, SAMHD1, SAXO2, SAXO4, SCNN1A, SEMA3C, SEMA4A, SEMA4B, SHANK2, SHC3, SHF, SHISA2, SIDT1, SIPA1, SLC22A3, SLC24A4, SLC29A1, SLC29A4, SLC38A1, SLC40A1, SLC41A1, SLC43A2, SLC46A2, SLC5A6, SLC9A4, SLCO2B1, SLCO4A1, SLIT3, SMAP2, SMARCA1, SMPD1, SMPD3, SOCS2, SOCS3, SOX4, SPARC, SPRY2, SRD5A1, ST3GAL4, STEAP3, STK10, STMN1, SULF2, SUMF1, SWAP70, SYNGAP1, SYNJ2, TAP1, TFCP2L1, TFPI2, THOC7, TIMM9, TIMP3, TLE2, TLL1, TLN1, TM7SF3, TMBIM1, TMCO4, TMEM213, TMEM229A, TMEM229B, TMEM86A, TMPRSS6, TMSB10, TNFRSF11A, TNFRSF12A, TNFRSF1B, TNIP1, TNS1, TRAF3, TRPV3, TSPAN11, TSPAN13, TTC34, TUBB, TYK2, VASH1, VLDLR, VSIR, WDFY4, WFS1, WIPF3, WIPI1, WNT5A, WNT7B, WWTR1, XIRP1, XPOT, ZBTB10, ZC3H12D, ZNF146, ZNF185, ZNF286A, ZNF697, ZNF711, ZNF750

Column: 41598_2022_19958_MOESM4_ESM.xlsx-10_Comp_DA_prot-codRNA_vs_prot-33_Elements_only_in_prot_DA
Caption: least 50% of the miRNAs in the UF are packed in uEVs (Supplementary data **S4**)  Supplementary Information 4
Genes (29): ADGRG2, ALB, ALPL, ATP6V1C2, ATP6V1D, CPN1, CPNE2, DBI, DIPK2A, EIF4A2, ENPP2, EPRS1, HNRNPH1, IQGAP2, MAN2A1, OSTF1, P4HB, PDCD6, PRSS23, PTPN14, SCNN1G, SERPINA6, SERPING1, SLC15A1, SORL1, SPTBN1, TRAF7, TRPV6, TSPAN14

Column: 41598_2022_19958_MOESM4_ESM.xlsx-11_DE_embryo-DE_embryo_Day_13_down
Caption: least 50% of the miRNAs in the UF are packed in uEVs (Supplementary data **S4**)  Supplementary Information 4
Genes (361): ABRAXAS1, ACBD6, ACOT7, ACP5, ADGRL1, ADI1, ADPRS, AFG3L2, AFMID, AGK, AGO2, AGPAT5, AHSA1, AKR1B1, ALDH2, ALDH4A1, ANP32B, AP1AR, AREG, ARG2, ARHGAP28, ARHGAP29, ARRDC1, ASAP2, ASF1A, ATIC, ATP2A2, ATP2B4, ATP6V0A2, B3GNT2, BAK1, BAMBI, BCL7A, BCS1L, BICC1, BMAL2, BTF3, CACYBP, CAPN2, CAPRIN1, CAVIN3, CBX6, CDC16, CDV3, CEBPA, CFAP20, CFAP298, CHRM2, CISD1, CLCN2, CNPY3, CNTNAP2, COBLL1, COIL, CPM, CRISPLD1, CRLF3, CRYM, CTSD, DARS1, DDX20, DDX21, DENND5B, DENR, DESI2, DIPK2A, DNAJC11, DNAJC8, DNMT3B, DONSON, DPPA3, ECE2, EEF1E1, EIF2B4, EIF3M, EIF4E1B, ELP2, EOGT, EPHB2, ETS1, EXOSC4, EXOSC8, EXT2, F3, FAAH, FABP5, FADS1, FAM117B, FAM43A, FAM81A, FBL, FKBP1A, FKBP3, FMNL2, FNTA, FSCN1, FXR1, G3BP1, GABPA, GALNT11, GET1, GK, GLDC, GLRX3, GLS, GLUD1, GMPR, GMPS, GOLM1, GPD1L, GPX6, GRAMD1A, GRHL3, GRSF1, GRTP1, GRWD1, GSR, H1-1, H1-4, H1-5, H1-6, H2AC11, H2AC14, H2AC16, H2AC17, H2AC21, H2AC7, H2BC4, H2BC7, H2BC8, H2BC9, H3C7, H4C3, H4C7, HAGHL, HDAC1, HDDC2, HEG1, HELLS, HSD17B14, HSP90AA1, HSP90AB1, HSPA2, HSPA4, HUS1, HYCC1, ICAM3, IDH3A, IDH3B, IFFO2, IFRD2, INTS13, IQGAP2, IREB2, ITM2C, KAT2A, KCNK1, KLF17, KLHL36, KSR1, KYAT3, L3MBTL2, LARP7, LDHB, LEMD3, LPIN1, LRRK2, LSM6, LTV1, MAK16, MAP7D3, MAPKAPK3, MATR3, MBTPS1, MFSD1, MIMS1, MIOX, MIX23, MRI1, MRPL16, MRPL19, MRPL32, MRPL42, MRPL51, MRPS30, MRPS6, MRPS9, MRS2, MSH2, MTARC2, MTHFD1, MTHFD2, MYCN, NAA50, NANS, NAP1L1, NARS1, NASP, NDRG1, NDUFA5, NIPSNAP2, NKAIN1, NKRF, NMD3, NOP56, NPM1, NRIP3, NSA2, NSFL1C, NUDT4, NYNRIN, OTUD6B, PABPC4, PALM2AKAP2, PAQR5, PARS2, PCBD2, PCBP2, PCDH1, PDCD2, PDCD2L, PDCD5, PDE4A, PDGFRA, PDPN, PELI2, PFN2, PGP, PHF10, PHLDA1, PIM2, PINX1, PITHD1, PLCD1, PLIN3, POLR1A, POLR1B, POLR1D, POLR1G, POLR1H, POLR2H, POLR3D, PPAT, PPID, PPP1CC, PPP1R14B, PPWD1, PRELID3B, PRPS2, PRR5, PRSS35, PSAT1, PSMA2, PTGES3, PTGR1, PTX3, PXN, PYCR2, R3HCC1, RAB33B, RAN, RBPMS2, RCC2, RGN, RHEX, RNASEH1, RNF2, RPIA, RPL26L1, RPP25L, RRP15, RRP8, RRP9, RSL1D1, RTCA, SACS, SAE1, SALL4, SAMHD1, SEH1L, SEMA7A, SET, SGCB, SINHCAF, SIPA1L2, SLC13A4, SLC17A3, SLC25A13, SLC2A2, SLC35E3, SLC35G1, SLC39A1, SLC39A10, SLC45A4, SMAD6, SMIM11, SMIM12, SMPDL3A, SNRPD1, SPR, SREK1IP1, SRFBP1, SRM, SRPK1, SSBP1, STT3B, STX1B, SURF2, SUV39H2, TAF12, TAF15, TAF9, TBX3, TDRP, TERF1, TFAM, THAP12, THEMIS2, TIAM2, TIMM10, TIPARP, TLX2, TM7SF3, TMA16, TMEM184C, TMEM33, TMEM88, TOMM22, TOMM40, TPST1, TRAM2, TRIB2, TRIM4, TRIM47, TSLIG3B, TSPAN4, TTLL12, TTLL4, UBE2D1, UCHL3, URI1, UTF1, VIM, VSNL1, WDR3, WDR36, WDR75, WDR82, WNK2, XRCC2, XXYLT1, YWHAH, ZDHHC20, ZIC5, ZNF10, ZNF483, ZNF583, ZNF618, ZNF786, ZNF835, ZYG11A

Column: 41598_2022_19958_MOESM4_ESM.xlsx-11_DE_embryo-DE_embryo_Day_13_up
Caption: least 50% of the miRNAs in the UF are packed in uEVs (Supplementary data **S4**)  Supplementary Information 4
Genes (785): ABCA3, ABCB1, ABCB10, ABCC2, ABCC6, ABHD6, ABLIM1, ABR, ACADVL, ACAP3, ACOT13, ACOT4, ACOX2, ACP6, ACP7, ACSL5, ACTR1B, ACTR3, ADAM22, ADCY6, ADGRB2, ADGRG6, ADPGK, AGFG2, AGL, AIDA, AIG1, AKTIP, ALAS1, ALDOB, ALG11, ALPK3, ALS2CL, ANKIB1, ANKRD2, ANKRD52, ANKS1A, ANXA1, AP1M1, AP2A2, APOA1, APOB, APOM, AQP5, ARAP2, ARHGAP10, ARHGAP24, ARHGAP27, ARHGAP32, ARHGEF26, ARHGEF28, ARHGEF3, ARHGEF9, ARID5B, ARL15, ARMH3, ARMH4, ARNT, ARSA, ASAP1, ASNS, ATG13, ATG9B, ATL1, ATL3, ATOSB, ATP1B1, ATP7B, ATP8A1, ATRNL1, B4GALT1, B4GALT4, BAIAP2L1, BAZ2B, BBOX1, BBS7, BCAS1, BCAS3, BCL2L2, BCO1, BFAR, BICDL2, BLNK, BLTP2, BORCS7, BPI, BSDC1, BTG1, CA13, CA5B, CA7, CADPS2, CALCOCO1, CAMKK1, CANT1, CAPG, CAST, CASTOR2, CBX4, CCDC6, CCDC71L, CCDC74B, CCDC91, CCL27, CCL28, CCNG2, CCNI, CCNYL1, CD160, CD164, CD36, CD3E, CD4, CD47, CD55, CD74, CDC42BPA, CDCP1, CDH16, CDK14, CDK19, CDKN1A, CDKN2C, CDS2, CEBPB, CELSR1, CELSR2, CEMIP, CEP170B, CERS3, CFAP44, CFAP54, CFTR, CHD3, CHI3L2, CHMP1B, CHMP4C, CHRNA5, CHRNB1, CHST1, CHST8, CLCN1, CLCN3, CLDN3, CLN8, CLSTN2, CLU, CLXN, CMAS, CNDP2, CNOT12, CNPPD1, CNTRL, COG3, COL12A1, COL1A1, COL4A1, COL4A2, COL9A2, CP, CPEB2, CPT1A, CPT2, CRAMP1, CRLF1, CROT, CRPPA, CRYBG3, CSAD, CST3, CST6, CTDSPL, CTF1, CTTNBP2, CTTNBP2NL, CUL9, CWH43, CYP11A1, CYP17A1, CYP26A1, DACH2, DAG1, DAP, DAZAP2, DCAF7, DDR1, DDX60, DECR2, DEF8, DENND2C, DFFA, DGKH, DHTKD1, DIAPH2, DIP2A, DKK1, DNAH12, DNAH2, DNAH7, DNAH9, DNAJB4, DNAJC1, DNASE1L3, DOCK5, DOCK9, DRP2, DSC1, DSC2, DSG1, DSG3, DSP, DTHD1, DTX3L, DUSP1, DUSP14, DUSP16, DYNLT3, DYRK1B, ECH1, ECHDC1, ECI2, EEIG2, EFNB2, EGFR, EHHADH, ELL2, EMB, ENDOD1, ENPP2, ENTREP1, EP400, EPB41L4A, EPHB3, ERC1, ERGIC3, ERICH5, ESYT3, ETFA, EVPL, EXOC4, EXTL1, FADS3, FAM107A, FAM135A, FAM168A, FAM234B, FAM3C, FAR1, FAT2, FBP1, FBXL20, FBXO25, FBXW2, FCHO2, FES, FGA, FGB, FGF13, FGFR2, FGG, FHDC1, FHIP1A, FIGN, FILIP1L, FLCN, FMN1, FMO1, FMO2, FNBP1L, FOS, FOSL2, FRMD8, FRY, FRZB, FTH1, FUCA2, FURIN, FZD10, FZD3, GAB3, GALNT17, GALNT5, GARNL3, GATM, GCGR, GDPD2, GDPD3, GFRA3, GGT6, GLA, GLDN, GLRX, GM2A, GNAS, GOLGA2, GOLIM4, GORASP1, GPAM, GPC5, GPR107, GPX4, GREB1L, GRHL1, GSN, GSTM3, GXYLT2, HACD3, HCFC2, HERC2, HEXD, HGSNAT, HIBADH, HIPK2, HK2, HM13, HMOX1, HP1BP3, HR, HSD17B4, HSD3B2, HSPA4L, HYDIN, IDUA, IFI27, IFRD1, IGF1R, IGFBP7, IKBKB, IL10RB, IL17F, IL6ST, IMPA2, INAFM2, INPP4A, INPP4B, INPPL1, INVS, IRX2, IRX3, IRX4, ISYNA1, ITGA1, ITGA2, ITGB4, ITM2B, ITPR1, ITPR3, ITPRID2, JMJD1C, JUN, JUND, KALRN, KCNJ3, KCNK17, KCNV1, KIAA0040, KIDINS220, KIF13B, KIF1B, KLHL13, KLHL14, KLHL32, KREMEN1, KRT18, KRT19, KRT4, KRT8, LACC1, LAMA5, LAMC2, LAPTM4A, LCAT, LCP1, LDOC1, LENG8, LEPROT, LGALS8, LGR5, LIMCH1, LITAF, LMO1, LOXL2, LPAR2, LPGAT1, LRIG1, LRP4, LRRFIP1, LTBP1, LURAP1L, LXN, MAB21L3, MAL2, MAN2A2, MAN2B1, MAP3K13, MAPK13, MARVELD2, MAST2, MATCAP2, MB21D2, MBNL2, MBTD1, MCCC2, MCFD2, ME2, MECOM, MED12, MED12L, MED25, MEF2D, MEIS1, MET, MFGE8, MGAT5, MGLL, MICAL3, MKRN1, MME, MMP15, MOCS1, MORC2, MORC4, MPPE1, MPST, MRAS, MRC2, MROH1, MTF1, MTMR3, MTURN, MUC16, MUC4, MXD1, MXRA7, MYBPC3, MYH14, MYH15, MYLK, MYO1C, MYO1E, MYO5B, NAALADL2, NAPB, NARF, NAV3, NBEA, NCAM1, NCAM2, NCKAP5L, NDRG4, NECTIN4, NEDD4L, NEU2, NFATC3, NHSL2, NHSL3, NIPAL1, NIPAL2, NKX3-1, NMB, NMI, NOTCH1, NOTCH2, NPEPPS, NPL, NPR1, NPTX1, NR3C1, NR5A2, NREP, NRG1, NT5C2, NUDT16L1, NUMA1, NXNL2, NXPH4, OGDHL, OLFML2A, OPHN1, OSBP2, OSBPL7, OSR2, OSTF1, OVGP1, OXR1, OXTR, P2RX4, P2RY1, PABIR2, PALS1, PAPSS2, PARD6G, PARP2, PARP8, PCCB, PCSK1, PDE8A, PDGFC, PDXDC1, PDZK1IP1, PDZRN3, PFKFB2, PGAP3, PHLDB1, PI4KA, PIGG, PIKFYVE, PISD, PKIB, PLA1A, PLA2G12B, PLA2G7, PLA2R1, PLAG1, PLCB1, PLD3, PLD5, PLEKHA6, PLEKHG1, PLEKHH1, PLET1, PLOD1, PLOD2, PLPPR2, PLS1, PLS3, PLXDC2, PLXNB1, PLXNB2, PNPO, POFUT4, PPL, PPP1R13L, PPP1R3D, PPP3CA, PRDM4, PRKCE, PRKCZ, PROSER2, PRPSAP1, PRR15, PRR35, PRSS8, PSPH, PSTPIP2, PTGFR, PTGR3, PTH1R, PTK2B, PTPN21, PTPRC, PTPRZ1, PTS, PWWP2B, RAB6B, RABGAP1L, RAI1, RALGAPA2, RANBP17, RASGEF1B, RASSF8, RB1, RBL2, RBM43, RCBTB2, RECQL5, RELCH, RFX3, RGL3, RGS12, RGS16, RGS3, RHBDF1, RHBDL3, RHOBTB1, RHPN2, RNF11, RNF128, RNF145, RNF180, RNF24, RPRM, RPS6KA5, RTN1, RXFP1, RXRA, S100A16, S100A6, SACK1B, SAMD4A, SAMD4B, SAMTOR, SBF2, SCAMP1, SCCPDH, SCGB1A1, SCLT1, SCP2, SCUBE1, SDCBP, SEC24B, SEMA3E, SEMA4F, SERINC2, SERPINB6, SERPINE1, SERPINH1, SERTAD2, SESN3, SETDB2, SFXN3, SFXN5, SH2D3A, SH3BGRL3, SH3BP4, SH3GLB2, SH3RF2, SH3TC2, SHISA2, SIK3, SIPA1L1, SIRT5, SIX1, SLC12A4, SLC14A1, SLC15A2, SLC16A1, SLC16A3, SLC18B1, SLC1A4, SLC20A2, SLC25A17, SLC25A21, SLC25A27, SLC29A1, SLC30A2, SLC30A4, SLC35C1, SLC38A6, SLC39A2, SLC39A8, SLC39A9, SLC43A2, SLC44A3, SLC44A4, SLC46A1, SLCO2A1, SLCO2B1, SLITRK6, SMARCA2, SMIM10L1, SNTB1, SNX19, SNX25, SNX4, SOAT2, SOD3, SORBS2, SORT1, SOWAHC, SPARC, SPATA13, SPECC1, SPOPL, SPTBN2, SPTLC3, SSH3, ST6GAL1, ST6GAL2, STAP2, STAR, STAT6, STC1, STK17B, STK3, STK36, STN1, STRADB, STS, SULT1E1, SULT4A1, SUMF2, SWT1, SYBU, SYCP2, SYNPO2L, TACC2, TANC2, TBC1D12, TBC1D8, TCAF1, TCN2, TDRD7, TDRD9, TEAD3, TET2, TFAP2A, TFDP2, TGM1, TIMP4, TLCD4, TLR3, TMBIM1, TMCC1, TMEM117, TMEM139, TMEM167B, TMEM171, TMEM175, TMEM245, TMEM25, TMEM45B, TMEM63A, TMEM63B, TMEM63C, TMPRSS2, TMX4, TNC, TNFAIP1, TNFAIP8, TOB1, TOX, TP53I13, TP63, TPP1, TRAK1, TRAPPC13, TRERF1, TRIM2, TRIM36, TRIM38, TRIM66, TRPV3, TSC22D1, TSC22D3, TSPYL4, TST, TTC27, TTC28, TTC39A, TTC7B, TTC9, TTLL6, TTPAL, TUSC3, UBE2B, UBE2J1, UBL3, UBTD1, UCP2, UNC119B, UNC13B, UNC93A, USP28, USP40, VAC14, VAMP2, VASN, VEGFA, VGLL3, VNN2, VTCN1, VWA8, WBP1L, WDPCP, WDR37, WDR59, WNT4, WSB1, XKRX, XYLB, YPEL1, ZBTB17, ZBTB4, ZBTB7B, ZDHHC15, ZFHX3, ZHX1, ZNF333, ZNF362, ZNF609, ZNF641, ZNF697, ZNRF2, ZSWIM8
